Gene lists read by software from the paper's tables and supplementary files (Rummagene). Names were converted to human gene symbols, whatever the organism studied; row order is not kept.

Genes (14): CAT CCL2 CXCL1 CXCL10 CXCL8 GAPDH IL6 MMP13 MMP3 NQO1 SLC1A2 SLC1A3 SOD2 TCEAL1
Column: nutrients-16-02852.nxml-Table_1-Human_Gene

Paper: PMC11397225
